Gene lists read by software from the paper's tables and supplementary files (Rummagene). Names were converted to human gene symbols, whatever the organism studied; row order is not kept.

Genes (1398): AAAS, AARS1, ABCA2, ABCB8, ABHD14A, ABHD8, ABL1, ABR, ACAA1, ACAD11, ACADS, ACIN1, ACLY, ACO1, ACO2, ACP1, ACTB, ACTN4, ACTR1A, ACTR1B, ACTR3, ACVR1, ACVR1B, ADAMTS1, ADAMTS4, ADCY6, ADD1, ADGRA2, ADGRF5, ADGRL2, ADIPOR2, ADNP, ADO, ADPGK, ADRB1, ADRM1, AFF1, AGFG2, AGO2, AGPAT3, AHDC1, AHNAK, AIG1, AIMP2, AK1, AKAP10, AKT1, ALAS1, ALDH5A1, ALG8, ALS2, AMOTL1, ANAPC2, ANGPTL4, ANK2, ANKH, ANKRD40, ANKRD52, ANKS1A, ANKS3, ANKZF1, ANP32E, ANXA11, ANXA7, AP1M1, AP1S1, AP2A2, AP2B1, AP2S1, AP4M1, APBA3, APEH, APEX1, APLP2, ARCN1, ARF3, ARFGAP2, ARGLU1, ARHGAP23, ARHGAP31, ARHGAP35, ARHGEF10L, ARHGEF17, ARHGEF2, ARID1A, ARL1, ARL2, ARL3, ARL5A, ARL6IP1, ARL6IP4, ARL6IP5, ARMC6, ARMH3, ASB10, ASB2, ATF3, ATG101, ATG4D, ATN1, ATOSB, ATP11A, ATP1A1, ATP1A3, ATP2A2, ATP5MJ, ATP6V1E1, ATPAF2, ATRN, ATXN1L, ATXN7L3, AUP1, AXIN1, B2M, B3GALNT1, B4GALT2, BAG3, BAHD1, BAZ2A, BBS4, BCAM, BCAR1, BCAS2, BCAT2, BCKDK, BCL2L12, BCL2L13, BCL2L2, BCL6, BICRA, BID, BLOC1S4, BLTP1, BNIP3, BOD1, BOP1, BPNT2, BRD1, BRD7, BRD9, BRK1, BRMS1, BROX, BRWD1, BSDC1, BTBD10, BTF3, BTN2A1, C11orf58, C19orf12, C1R, C1S, C5orf15, CAB39, CAB39L, CABIN1, CACFD1, CACNB2, CALCOCO1, CALCOCO2, CALM3, CAMK2G, CAMTA2, CANT1, CAP1, CAPN1, CAPNS1, CAPZB, CASKIN2, CASZ1, CAVIN1, CBR1, CBX1, CBX6, CC2D1A, CCAR2, CCDC124, CCDC141, CCDC152, CCDC6, CCND3, CCNI, CCPG1, CCS, CCT2, CCT3, CCT5, CCT6A, CCT7, CCT8, CD34, CD74, CD79B, CD81, CDC34, CDC42SE1, CDH2, CDK9, CDKN2C, CEBPB, CELF2, CEP85L, CETN3, CHD4, CHD6, CHKA, CHMP2B, CHMP3, CHMP7, CHP1, CHPF, CHPF2, CHRD, CIC, CIRBP, CIRSR, CISD1, CIZ1, CLASP1, CLCC1, CLGN, CLK1, CLPTM1, CLTA, CLTB, CLUH, CMPK1, CMTR1, CNBP, CNN3, CNOT1, CNP, CNPPD1, COG2, COL1A2, COL3A1, COL5A2, COL6A3, COMMD1, COMMD2, COPA, COPE, COPS7A, COPZ1, COPZ2, COQ10A, COQ4, COQ9, CORO1C, COX6A2, COX6B1, COX6C, CPD, CPSF2, CPSF7, CPT1A, CPTP, CREBBP, CREBL2, CREBZF, CRKL, CRTC3, CRY2, CSDC2, CSDE1, CSF1R, CSNK1D, CSNK2A1, CSRP3, CSTF2T, CTDSP1, CTNNA1, CTNNB1, CTNND1, CUEDC2, CUL2, CUL3, CUL4A, CXXC1, CYB5B, CYCS, CYFIP1, CYP2J2, DAD1, DAG1, DAZAP1, DAZAP2, DBNDD2, DBT, DCAF6, DCN, DCTN4, DDOST, DDX17, DDX19A, DDX23, DDX27, DDX47, DDX49, DDX5, DDX56, DEF8, DENR, DGAT1, DGKZ, DHDDS, DHRS3, DHX29, DIABLO, DICER1, DLAT, DMAC1, DMPK, DMTF1, DNAJA1, DNAJA3, DNAJB1, DNAJB11, DNAJB6, DNAJC11, DNAJC21, DNAJC5, DNASE2, DNM1L, DNM2, DNMBP, DOCK9, DPAGT1, DPP3, DR1, DST, DUS1L, DUSP3, DUSP6, DUSP8, DVL1, DVL2, DYNC1H1, DYNLL2, DYRK1A, DYRK2, E2F4, ECM1, ECPAS, ECSIT, EEF1D, EEF2, EEF2K, EEFSEC, EEIG1, EFEMP2, EFTUD2, EGFLAM, EGLN2, EGR1, EHD1, EHD2, EIF2S1, EIF3B, EIF3D, EIF3G, EIF4A1, EIF4EBP2, EIF4G1, EIF5, EIF5A, EIF5B, ELOF1, ELOVL5, EMC10, EML1, ENG, ENTR1, EP300, EPAS1, EPB41L2, EPM2A, EPRS1, EPS15L1, ERBB2, ERCC1, ERGIC1, ERGIC3, ERP29, ESAM, ETF1, ETFA, ETFB, EVA1C, EVI5L, EXOC1, EXOC6B, EXOC7, EXOSC7, EXOSC8, FABP3, FAF1, FAM120A, FAM120AOS, FAM168B, FAM193B, FARSA, FASTKD4, FAXDC2, FBH1, FBLN1, FBN1, FBXO31, FBXO42, FBXO44, FBXO7, FBXW2, FEM1A, FEM1C, FHOD1, FITM2, FKBP10, FKBP15, FLII, FLOT2, FMC1, FN1, FNDC5, FOS, FRMD8, FRS3, FTO, FUS, FZD1, GAB2, GABARAPL1, GAK, GAMT, GATA4, GATA6, GATAD2A, GATD1, GBE1, GBF1, GCAT, GCNT2, GDI2, GFM2, GGCT, GIMAP1, GIMAP4, GIMAP6, GIPC1, GIT1, GIT2, GJA1, GLIS2, GLOD4, GLRX3, GLT8D1, GLUD1, GLYR1, GNPTG, GOLGA2, GOLGA4, GOLIM4, GORASP2, GOT1, GP1BB, GPAT4, GPBP1L1, GPI, GPN1, GPRC5C, GPS1, GPS2, GPX4, GRINA, GRK2, GRN, GSK3B, GSN, GSPT1, GTF2F1, GTF3A, GTF3C1, GTF3C5, GTPBP2, GTPBP4, GUCD1, GZF1, H1-0, HADH, HADHA, HADHB, HAND1, HAX1, HDAC5, HDLBP, HECA, HECTD3, HELZ2, HERC2, HERPUD2, HEYL, HGS, HIKESHI, HIP1, HIPK1, HIPK2, HMG20A, HMG20B, HMGB1, HMOX2, HNRNPAB, HNRNPDL, HNRNPH3, HNRNPK, HNRNPL, HNRNPUL1, HS1BP3, HSD17B4, HSP90AA1, HSP90AB1, HSPA2, HSPA5, HSPA8, HSPA9, HSPB3, HSPD1, HSPH1, HYOU1, IBTK, ID1, ID3, IDH3B, IER5, IFI27, IFIT1, IFRD2, IFT22, IK, ILK, ILRUN, IMMT, IMP3, INAFM2, INPP4A, INPP5A, INPPL1, INTS14, INTS3, IP6K2, IPO4, IPO5, IQSEC1, IREB2, IRF2BP2, IST1, ISYNA1, ITGA3, ITGA7, ITGAV, ITGB1, ITPRID2, JAG2, JAK1, JAK2, JKAMP, JMJD8, JOSD1, JOSD2, JUN, JUP, KANK3, KARS1, KAT2A, KCNH2, KCTD13, KCTD2, KCTD7, KDELR1, KHSRP, KIAA0232, KIAA2013, KIDINS220, KIF1C, KLC1, KLC4, KLF13, KLF4, KLHDC3, KLHDC8B, KLHL12, KLHL22, KMT2D, KMT5A, KRABD3, KTN1, KXD1, LAMB2, LAMTOR2, LAMTOR4, LAMTOR5, LANCL1, LAPTM4A, LETM1, LGALS3BP, LGR4, LHFPL6, LMAN1, LMBRD1, LMNA, LMO4, LMO7, LMOD2, LNPEP, LONP1, LONRF2, LPIN2, LRP10, LRP5, LRPAP1, LRRC42, LRRC47, LRRC8A, LRRFIP2, LSM10, LSM8, LTAP1, LTBP3, LUZP1, LY6E, LZTR1, LZTS2, MACROD1, MACROH2A1, MAEA, MAF1, MAK16, MAML1, MAP2K1, MAP2K2, MAP2K7, MAP3K20, MAP3K3, MAP7D1, MAPK14, MAPK8IP3, MAPKAPK3, MAPRE1, MARK3, MARK4, MAT2A, MBD1, MCL1, MCM3, MCRS1, ME1, MED13L, MEGF8, METAP1, METAP2, METTL14, MFF, MFN2, MFSD1, MGAT1, MGST2, MIDN, MIER2, MIMS2, MKRN1, MLEC, MLF2, MLLT10, MLLT6, MLYCD, MMADHC, MMP2, MMRN2, MOB1A, MOB2, MOB3A, MOCS1, MON2, MPC1, MPC2, MPDU1, MPHOSPH10, MPHOSPH8, MRC1, MRPL10, MRPL12, MRPL22, MRPL28, MRPL38, MRPL4, MRPL40, MRPL47, MRPL52, MRPS15, MRPS16, MRPS24, MRPS31, MRPS34, MRTFA, MSC, MSI2, MSRB2, MSRB3, MTA1, MTCH1, MTIF2, MTIF3, MTMR4, MTPN, MTRFR, MXD4, MXRA8, MYBBP1A, MYBPC3, MYH14, MYH7, MYH9, MYL2, MYL3, MYL6, MYO18A, MYO18B, MYZAP, N4BP1, NAA38, NAA50, NACA, NACC2, NAGK, NANS, NCAPH2, NCKAP1, NCOA5, NCOR2, NDEL1, NDFIP1, NDRG2, NDRG3, NDUFA2, NDUFA7, NDUFA8, NDUFB1, NDUFB10, NDUFB7, NDUFB9, NDUFC2, NDUFS2, NDUFS7, NDUFS8, NDUFV1, NDUFV2, NEK7, NELFB, NEURL4, NF2, NFE2L1, NFIB, NFIX, NFKB2, NFKBIA, NFS1, NFU1, NHLRC2, NIBAN2, NID1, NISCH, NKX2-5, NNT, NOL3, NOLC1, NOP9, NOSIP, NOTCH3, NPTN, NR4A1, NRBP2, NRF1, NRP1, NRSN2, NT5C2, NUBP2, NUCLEOLIN, NUDT16, NUDT6, NUMA1, NUP133, NUP188, NUP88, NUP93, NXF1, OAS2, OAZ1, ODC1, OGDH, OGFR, OPLAH, OPTN, OSBP, OTUD4, P3H1, P4HA2, P4HB, PABPC4, PABPN1, PACS1, PACS2, PAFAH1B1, PAIP2B, PAM16, PANK1, PBXIP1, PCBD1, PCBP4, PCED1A, PCGF5, PCIF1, PCNP, PDE1C, PDE3A, PDGFRA, PDIA3, PDIA6, PDK2, PDXDC1, PDXP, PEBP1, PERP, PEX16, PEX19, PFKM, PFN1, PGLS, PGM5, PHB1, PHC2, PHF2, PHLDB1, PHRF1, PICALM, PIGB, PIGT, PIK3IP1, PIK3R3, PIKFYVE, PIP4P1, PIP5K1A, PIP5K1C, PITPNA, PKD1, PKD2, PKIA, PKM, PKN1, PKP4, PLCB3, PLCB4, PLCG1, PLCXD3, PLEKHM2, PLN, PLOD1, PLOD3, PLPBP, PLSCR3, PLXND1, PMP22, PMPCA, PNN, PNRC1, PODXL, POFUT2, POGZ, POLDIP2, POLG, POLR1G, POLR2J, POLR3D, POMT1, POR, PPID, PPIF, PPIH, PPIL1, PPM1F, PPME1, PPP1CC, PPP1R12B, PPP1R1A, PPP1R37, PPP1R3C, PPP1R7, PPP1R9B, PPP2R1A, PPP2R5B, PPP2R5C, PPP6R1, PPP6R2, PPT1, PRCC, PRCP, PRDM4, PRDX3, PRDX5, PREB, PRKCD, PRKN, PRNP, PRORP, PROSER1, PRPF19, PRPF31, PRPF40A, PRPF40B, PRPF8, PRPSAP2, PSEN1, PSMA6, PSMA7, PSMB10, PSMB3, PSMB4, PSMB6, PSMB7, PSMD11, PSMD12, PSMD14, PSMD2, PSMD3, PSMD4, PSMD8, PSMD9, PSME4, PSMF1, PSMG3, PTBP1, PTBP3, PTGES2, PTGES3, PTP4A2, PTPN18, PTPN3, PTPRK, PUM1, PUM2, PUM3, PWWP3A, PXMP4, QARS1, QRICH1, R3HDM2, RAB11A, RAB11B, RAB11FIP5, RAB1A, RAB1B, RAB21, RAB35, RAB3GAP1, RAB4A, RAB4B, RAB7A, RABGGTB, RABL6, RACK1, RAD17, RAD23A, RAD23B, RAI1, RAMP2, RAPGEF1, RARG, RASGRP2, RASSF3, RB1CC1, RBCK1, RBM14, RBM18, RBM25, RBM33, RBM5, RC3H1, RC3H2, RCSD1, RDH11, RERE, RETREG3, RETSAT, REXO1, RFX5, RHBDF1, RHOA, RHOG, RHOQ, RHOT2, RIOK2, RIOK3, RIPOR1, RMP64, RNF166, RNF181, RNF185, RNF216, RNF220, RNF7, RNH1, RNPEPL1, ROGDI, RORC, RPAP1, RPIA, RPL13A, RPL15, RPL27A, RPL30, RPL7A, RPL8, RPN1, RPN2, RPRD1A, RPS12, RPS17, RPS21, RPS26, RPS5, RRAGA, RRAGC, RRAS, RREB1, RSRC2, RSRP1, RTCB, RTL6, RTN3, RUBCN, RXRA, SAFB2, SAR1A, SARAF, SARNP, SATB1, SCAF1, SCAMP3, SCARF1, SCARF2, SCMH1, SCN1B, SCN7A, SCP2, SCRIB, SCYL1, SDC4, SEC23A, SEC24C, SEC61A1, SEH1L, SEL1L, SELENOF, SELENOP, SEMA3C, SEMA3G, SENP5, SEPTIN10, SEPTIN8, SERINC1, SERINC3, SERPING1, SERTAD1, SESN1, SETD2, SETD7, SF1, SF3A3, SF3B1, SF3B6, SFPQ, SFSWAP, SFT2D1, SGCA, SGCB, SH2B1, SH2B3, SH3GL1, SH3PXD2A, SHARPIN, SHKBP1, SIAH2, SIK3, SIPA1, SKP1, SLC15A4, SLC1A5, SLC20A2, SLC25A11, SLC25A19, SLC25A4, SLC25A42, SLC25A46, SLC29A2, SLC30A9, SLC35A4, SLC35B1, SLC35B2, SLC35B3, SLC37A4, SLC38A1, SLC38A10, SLC39A1, SLC3A2, SLC48A1, SLC7A6, SLC8A1, SMAD4, SMAD6, SMARCA4, SMIM29, SMPD1, SNAPC4, SNAPIN, SNF8, SNRNP200, SNRNP40, SNRNP70, SNW1, SNX1, SNX15, SNX9, SOBP, SOCS3, SORBS1, SORBS2, SORBS3, SORT1, SP2, SPAG9, SPEN, SPG11, SPNS1, SPOP, SPPL2A, SPPL2B, SPPL3, SPRY1, SPRYD3, SPSB3, SPTAN1, SREBF2, SRF, SRGN, SRP14, SRPRA, SRRM2, SRSF2, SRSF3, SRSF4, SRSF5, SRSF6, SRSF9, SSH1, SSNA1, SSRP1, SSU72, ST13, ST6GALNAC4, ST6GALNAC6, STARD3, STARD7, STAT5A, STAU1, STAU2, STIP1, STK38, STRADA, STT3B, STX5, STYXL2, SUCLG1, SUGP1, SUMO3, SUN1, SUN2, SUPT16H, SUPT5H, SUSD6, SYDE1, SYMPK, SYNGR2, SYNPO, SYNRG, SYVN1, SZRD1, SZT2, TAB2, TAF10, TAF13, TAF7, TANGO2, TAX1BP1, TBC1D1, TBC1D15, TBC1D17, TCAP, TCERG1, TCF25, TCIM, TEAD1, TEK, TELO2, TERF2IP, TESK1, TEX2, TEX264, TFEB, TFRC, TGFBR2, TGM2, THAP4, THRA, THUMPD1, TIA1, TICAM1, TIMM10B, TIMMDC1, TLE5, TLN1, TLN2, TM7SF2, TM9SF1, TMBIM6, TMED2, TMED9, TMEM109, TMEM120A, TMEM123, TMEM126B, TMEM127, TMEM147, TMEM178B, TMEM214, TMEM25, TMEM63B, TMEM67, TMEM94, TMOD1, TMSB10, TMUB2, TMX1, TNFRSF12A, TNNT2, TNPO1, TNRC18, TNRC6A, TNRC6B, TNS1, TNS2, TNS3, TOB1, TOB2, TOM1, TOM1L2, TOMM22, TOMM40, TOMM5, TOMM70, TOR1AIP1, TP53I11, TPCN1, TPD52L2, TPM3, TPRG1L, TRAFD1, TRAPPC2L, TREH, TRIB1, TRIM21, TRIM28, TRIM41, TRIM44, TRIM54, TRIP12, TRMT2A, TRMU, TRPC4AP, TRUB2, TSPAN12, TSPAN3, TSR1, TSSC4, TTC17, TTN, TUBGCP2, TXLNB, TXN2, TXNDC15, TXNIP, TXNRD1, U2AF2, UBE2G1, UBE2J2, UBE2K, UBE2Z, UBR3, UBXN11, UBXN4, UGCG, UHMK1, UIMC1, ULK1, UNC13B, UNC45B, UPF2, UQCR10, UQCR11, UQCRC2, USF1, USF2, USP15, USP19, USP2, USP20, USP22, USP28, USP4, USPL1, UTP6, UTRN, VCF1, VCL, VCP, VDAC3, VEGFA, VMA12, VOPP1, VPS13D, VPS26B, VTI1B, WASF2, WDR26, WDR33, WDR45B, WDR77, WDR82, WDR83OS, WIZ, WNK1, WNK2, WSB2, XIRP1, XRCC6, YARS1, YIF1A, YIPF3, YIPF5, YJU2, YJU2B, YTHDF3, YWHAB, YWHAE, YWHAG, YWHAH, ZBTB1, ZBTB20, ZBTB4, ZC3H11A, ZC3H7B, ZC3HC1, ZDHHC18, ZDHHC4, ZEB1, ZFAND5, ZFP36, ZFP36L2, ZFP91, ZFPM1, ZFR, ZFYVE21, ZHX3, ZNF106, ZNF12, ZNF121, ZNF146, ZNF22, ZNF224, ZNF282, ZNF317, ZNF337, ZNF496, ZNF512, ZNF672, ZNF768, ZNF770, ZNF875, ZNRD2, ZSWIM8, ZYX, ZZEF1
Column: 41467_2020_20087_MOESM11_ESM.xlsx-Supplementary_Data_8B-MohammadiVg_HRTLV
Caption: S-LDSC. We determined that the non-coding annotations retained the bulk of the overall signals (**8**)  Supplementary Dataset 8

Genes (689): A4GALT, ABAT, ABLIM1, ABR, ACADSB, ACCS, ACO2, ACSL1, ACSS1, ACTG1, ACTN4, ACTR2, ADA2, ADAM15, ADAMTS1, ADAMTSL2, ADAR, ADGRG1, ADIPOR2, AEBP1, AFF1, AGXT2, AHSA1, AK3, AK4, AKAP1, AKAP13, AKR1C3, ALDH16A1, ALDH4A1, ALDH9A1, ALKBH5, ALPK2, ALPL, ALS2CL, AMACR, AMN, ANKRD40, ANKRD9, ANKS1A, ANPEP, ANXA11, AOC1, AP2A2, AP2B1, APIP, APOL1, APOL2, APOL3, APPL2, AQP3, ARFGAP2, ARFGAP3, ARHGAP12, ARHGAP45, ARHGAP8, ARHGEF10L, ARHGEF18, ARHGEF28, ARRDC4, ARSA, ARVCF, ASAH1, ASB13, ASRGL1, ATG4B, ATP6V0A4, ATP6V1B1, ATP6V1C1, ATP6V1C2, ATXN1L, BCAM, BCAR1, BCL2L13, BCR, BEND7, BET1L, BLVRA, BNIP3L, BRMS1, BTBD2, BTN3A2, BTNL9, C20orf96, C2CD2, C6orf89, C7, CA12, CAB39, CALM1, CALM3, CANX, CAPG, CAPN15, CAPN2, CARHSP1, CARS2, CASP7, CAST, CCDC198, CCND3, CD34, CD59, CD82, CDA, CDC42BPA, CDC42BPB, CDC42EP4, CDK10, CDK18, CDK5RAP3, CDKN1B, CEP164, CERS4, CGNL1, CHD2, CHDH, CHPT1, CHRNE, CHST3, CIB1, CINP, CKB, CLCN7, CLCNKB, CLDN7, CLEC11A, CLIP1, CLPTM1, CNN2, CNOT3, COL18A1, COL1A2, COL27A1, COL4A1, COL4A2, COL4A3, COL6A1, COL6A2, COTL1, CPNE3, CRTAP, CRYBG1, CRYL1, CRYZ, CTBP1, CTSB, CTSH, CTSZ, CTTN, CUEDC1, CUX1, CXXC1, CYBRD1, CYFIP1, CYFIP2, CYTH1, D2HGDH, DAB2, DAG1, DCAF6, DCDC2, DCTD, DDA1, DDAH1, DDOST, DDX27, DEFB1, DENND3, DEPTOR, DGCR8, DGLUCY, DHRS3, DMRT2, DMWD, DNAAF9, DNAL4, DNASE1L3, DOCK1, DOCK6, DPH1, DPP7, DPYSL2, DRC4, DUSP15, DVL2, ECE1, ECH1, ECHDC3, EFHD1, EGFL7, EHD1, EIF3G, EIF4EBP2, EIF5B, ELF3, EMC10, ENGASE, ENOSF1, ENTPD5, ENTPD6, EPB41, EPB41L2, EPHX1, EPRS1, EPS8L2, ETS1, ETS2, EVC, EXD3, EXOC3, EXOC3L2, FAAP20, FAM107B, FAM20C, FARP1, FAT1, FBLN5, FBXO17, FDFT1, FHIP2B, FKBP15, FKBP1A, FLNB, FLT4, FLYWCH1, FN1, FRMD4A, FSTL1, FTCD, FUCA2, FXYD2, FXYD5, FXYD6, FZD4, FZR1, GAA, GADD45B, GAK, GALNT18, GALNT2, GCN1, GDF15, GFER, GIPC1, GJA4, GLG1, GLO1, GNA12, GNS, GOLGB1, GPBP1, GPC1, GPR108, GRB10, GRB14, GSE1, GSTM3, H3-3B, H6PD, HACL2, HCLS1, HDAC7, HDLBP, HIBADH, HLA-DQB1, HMGXB3, HNF1B, HNRNPDL, HNRNPH1, HPN, HPS1, HS1BP3, HSDL2, HSPD1, HSPG2, HYOU1, ICAM1, ID4, IGFBP7, IL17RB, IL17RC, IL33R, IL4R, ILK, INPP1, INSR, IP6K2, IPO8, IQGAP2, IRF2BP2, IRF3, ITGB5, ITPA, ITPK1, IVD, IVNS1ABP, JUP, KANK1, KANK2, KCNAB2, KCNC3, KCNQ1, KDM4C, KIAA0040, KIF12, KLC1, KLF10, KLF6, KLHL36, KNG1, LAMA5, LAMB1, LAPTM4B, LASP1, LEMD2, LEPROT, LIMS2, LITAF, LMF2, LMO2, LPIN2, LRP2, LRPAP1, LRRC32, LRRC47, LSG1, LTBP4, MANBAL, MAP2K2, MAPK8IP3, MAPKAP1, MARK4, MAST2, MATN2, MBTPS1, MCAM, MCCC2, MCFD2, MCUR1, ME3, MED16, MEF2A, MFGE8, MFSD12, MGLL, MIDN, MLX, MLXIP, MME, MMP14, MMUT, MPRIP, MPZL1, MRNIP, MRPL4, MRPL52, MRPS27, MTMR10, MTMR3, MTR, MTRR, MTSS2, MUC20, MX1, MYH14, MYH9, MYO15B, MYO1C, MYO1D, MYO1E, MYO6, NAT9, NCBP2, NCOR2, NCS1, NDFIP1, NDRG1, NDUFA10, NDUFS4, NEDD9, NELFCD, NES, NFASC, NFIC, NFKBIA, NHERF1, NHERF2, NLGN2, NMRK1, NMT1, NOP56, NOTCH1, NPAS2, NPHS2, NPLOC4, NQO2, NRP1, NSMCE1, NTN4, NUP210, NUP62, OAZ1, OBSL1, OGFR, OSBPL5, OSMR, OXA1L, PACSIN2, PAH, PALM, PARD6B, PARM1, PARP1, PATJ, PAX2, PAX8, PBXIP1, PCGF3, PCK1, PDE9A, PDHB, PDIA6, PDLIM1, PDLIM2, PDLIM5, PDXK, PEMT, PERP, PEX10, PFKFB3, PFKL, PFKM, PFKP, PGAP2, PGAP6, PGGHG, PGPEP1, PHC2, PHLDA3, PHYKPL, PIEZO1, PINK1, PITRM1, PKHD1, PKN1, PLA2G4F, PLCG2, PLEC, PLEKHA7, PLPP3, PLXNB2, PML, PNN, PODXL, POLR1D, POLR2E, POR, PPIL2, PPP1R12C, PPP1R15A, PPP1R37, PPP2R2D, PPP6R2, PRCP, PRKAR1A, PRKAR1B, PSMF1, PSMG1, PTBP1, PTBP3, PTK2B, PTPRA, PTPRF, PTTG1IP, PYGB, QDPR, R3HCC1, R3HDM4, RAB5A, RABL6, RALGDS, RAMP3, RANGAP1, RAP1GAP, RAPGEF3, RARS1, RASD1, RBCK1, RBM19, RBM23, RBM47, RBP5, RBPMS, RFTN1, RGL3, RHBG, RHOBTB3, RHOT2, RIPK4, RNF187, RNF213, RNPEP, ROBO4, RPA1, RPS16, RPS6KA1, RPS9, RUFY1, SAMM50, SBF1, SCIN, SCLY, SCNN1A, SDC1, SDC2, SDC4, SELENON, SEMA4B, SEPTIN2, SEPTIN9, SERINC1, SERPINA1, SERPINA5, SERPINF2, SH3BP2, SH3TC1, SHANK3, SHISA4, SIN3B, SLC12A3, SLC12A7, SLC13A3, SLC16A5, SLC1A5, SLC22A2, SLC25A10, SLC25A29, SLC25A37, SLC39A13, SLC41A3, SLC48A1, SLC4A2, SLC5A12, SLC67A1, SLC6A12, SLC7A7, SLC7A8, SLC9A3, SLCO2A1, SLCO4A1, SMTN, SNAPC4, SNRNP70, SNU13, SNX29, SON, SORBS2, SPARCL1, SPATA13, SPATA20, SPOCK2, SPTBN1, SQSTM1, SRPRA, SRRT, SSR1, ST14, ST3GAL1, STAB1, STAT6, STK25, STX16, STX7, STXBP2, STXBP3, SUDS3, SUMF1, SUN1, SUPT4H1, SYNE1, SYNE2, SYNJ2BP, TAF1C, TANGO2, TAPBPL, TAPT1, TATDN2, TBC1D16, TBC1D8, TBC1D9B, TBCD, TCN2, TDP2, TDRP, TELO2, TEX261, TFCP2L1, TFEB, TGFBR3, TGOLN2, THUMPD1, TIMM13, TIMP3, TLE5, TMBIM4, TMEM129, TMEM131, TMEM175, TMEM176A, TMEM176B, TMEM259, TMEM43, TMEM50B, TMEM51, TMEM63A, TMEM72, TMEM9, TMPRSS2, TMTC1, TNFRSF10B, TNFSF12, TNIP1, TNK2, TNRC18, TNS1, TNS3, TOLLIP, TPCN2, TPM1, TPM2, TRABD, TRAK1, TRAM2, TRAP1, TRIB2, TRIM22, TRIP6, TRPC4AP, TRPM7, TSC1, TSPAN9, TSPYL1, TTLL3, TUB, TUBGCP6, TUSC1, TXNRD2, UBAP1, UBAP2L, UBE2G2, UBE2I, UBQLN1, UBR2, UGT3A1, ULK1, USF1, USH1C, USP22, USP47, VAT1, VAV2, VEGFA, VEZT, VIM, WBP1L, WDR1, WDR11, WDR72, WDR73, WDR81, WDR82, WFS1, WLS, WNK1, WWC1, XPC, XRCC5, YPEL2, ZC3H3, ZDHHC7, ZFYVE21, ZMIZ1, ZMIZ2, ZNF580, ZNF598, ZNF787, ZNF83, ZRANB2
Column: 41467_2020_20087_MOESM11_ESM.xlsx-Supplementary_Data_8B-MohammadiVg_KDNCTX
Caption: S-LDSC. We determined that the non-coding annotations retained the bulk of the overall signals (**8**)  Supplementary Dataset 8

Genes (1400): AARS2, AATF, ABCB8, ABCD4, ABCF3, ABT1, ACAA1, ACAP1, ACAP2, ACBD5, ACIN1, ACLY, ACO2, ACP1, ACSF2, ACTL6A, ACTMAP, ACTN4, ACTR2, ADAR, ADD1, ADIPOR2, ADNP2, ADPRH, AEN, AFF1, AFF4, AFG3L2, AGAP2, AGFG2, AGGF1, AGL, AGPAT5, AK2, AKAP11, AKAP8, AKIRIN1, AKNA, AKT1, ALAS1, ALCAM, ALDH18A1, ALKBH1, AMD1, AMY2B, ANAPC4, ANGEL1, ANGEL2, ANKFY1, ANKIB1, ANKRD11, ANKRD12, ANKRD13A, ANKRD17, ANKRD23, ANKRD49, ANKZF1, ANLN, ANP32E, AP1B1, AP1G1, AP2B1, APBB3, APEX1, AREL1, ARF3, ARFGAP1, ARFGAP2, ARFGEF2, ARGLU1, ARHGAP19, ARHGAP30, ARHGAP31, ARHGAP33, ARHGAP35, ARHGAP45, ARHGEF18, ARID3A, ARID4A, ARL1, ARL2, ARL5A, ARL6IP4, ARL6IP5, ARMC1, ARNT, ARRDC1, ASAP1, ASB6, ASB8, ASCC2, ASF1A, ASF1B, ASNS, ASNSD1, ATAD2, ATAD2B, ATE1, ATG13, ATG16L2, ATG9A, ATL2, ATM, ATP11B, ATP13A3, ATP2C1, ATP5F1C, ATP6V1C1, ATR, ATRAID, ATXN7, ATXN7L3, ATXN7L3B, AUP1, AXIN1, AZIN1, B3GNT2, B4GALT7, BACH1, BAG5, BAZ2A, BBX, BCAS2, BCKDK, BCL2, BDH2, BDP1, BIRC6, BLMH, BLNK, BLOC1S5, BLOC1S6, BLTP1, BLZF1, BMS1, BNIP2, BNIP3L, BOD1L1, BRCA1, BRD3, BRD3OS, BRF1, BRI3BP, BRMS1, BSDC1, BUD13, C14orf119, C19orf12, C19orf53, C1orf52, C2orf69, C2orf76, C5orf22, C9orf78, CAAP1, CACTIN, CACYBP, CAD, CALM1, CALU, CAND1, CANX, CAPN10, CAPN15, CASD1, CASP8, CASP8AP2, CASP9, CBL, CBX1, CC2D1A, CCAR1, CCAR2, CCDC124, CCDC14, CCDC71, CCDC88B, CCDC88C, CCNA2, CCNT2, CCPG1, CCT5, CCT6A, CCT7, CD2BP2, CD70, CD74, CD79B, CDC123, CDC25B, CDC27, CDCA2, CDCA4, CDCA5, CDCA8, CDK13, CDK17, CDV3, CDYL, CENPE, CEP350, CEP44, CEP83, CERS5, CETN3, CGGBP1, CHAF1A, CHAF1B, CHCHD4, CHD2, CHD6, CHERP, CHKA, CHP1, CINP, CIRBP, CKAP2L, CLCN3, CLDND1, CLEC16A, CLINT1, CLUH, CMAS, CMPK1, CMTR1, CNOT1, CNOT11, CNOT7, CNOT9, CNP, CNPY3, CNST, COA5, COA7, COG1, COG2, COG3, COG5, COG6, COG7, COG8, COLGALT1, COPA, COPE, COPS3, COPS7B, COQ5, COQ8B, CORO1A, COX18, COX19, COX6C, CPAP, CPSF2, CPSF4, CPSF6, CPT1A, CPT2, CRCP, CREBZF, CRKL, CRLF3, CRNKL1, CRTC2, CRY2, CSDE1, CSK, CSNK1G3, CSTF1, CSTF2T, CTBP1, CTBS, CTDP1, CTDSP1, CTSD, CUL4A, CUL5, CUL9, CWC22, CWC27, CYTH1, DAPP1, DAZAP1, DAZAP2, DBNL, DBR1, DCAF12, DCAF15, DCAF16, DCAF5, DCPH1, DCTN4, DCUN1D4, DDX17, DDX18, DDX19A, DDX21, DDX23, DDX27, DDX41, DDX49, DDX55, DEAF1, DEGS1, DENND1A, DENND1C, DENND4B, DENND4C, DERL1, DESI1, DGCR2, DHDDS, DHX15, DHX33, DHX34, DHX36, DHX37, DHX57, DIS3, DMWD, DNA2, DNAAF2, DNAH11, DNAJA1, DNAJB1, DNAJB11, DNAJB9, DNAJC11, DNAJC13, DNAJC5, DNM2, DNMT1, DNMT3A, DOHH, DPAGT1, DPP8, DPY19L3, DR1, DRG2, DTD2, DTL, DTYMK, DYNC1LI2, DYNC2LI1, E2F8, E4F1, EAF1, EAPP, EARS2, ECE2, ECPAS, ECT2, EEF1A1, EEF1D, EEF2, EFTUD2, EI24, EIF2A, EIF2AK2, EIF2B1, EIF3G, EIF4A2, EIF4E2, EIF4G1, EIF5A, EIF5B, ELAVL1, ELF1, ELOA, ELP1, EMC1, EME1, EML2, ENTR1, EPM2AIP1, EPRS1, ERBIN, ERCC5, ERICH1, ERLIN1, ESCO1, ESF1, ESPL1, ETFB, ETNK1, EXOC7, EXOSC10, EXOSC3, EXOSC8, EXOSC9, EZH1, FAF2, FAM111A, FAM114A2, FAM120A, FAM120B, FAM13B, FAM177A1, FAM193B, FAM20B, FAM53B, FAM53C, FANCL, FAS, FASN, FASTKD1, FASTKD3, FBXL5, FBXO31, FBXO34, FBXO42, FBXO46, FCHO1, FDPS, FERRY3, FHIP2A, FIRRM, FLII, FMNL1, FMNL3, FOXJ3, FOXK2, FOXM1, FOXP4, FOXRED2, FPGS, FRMD8, FUS, FYRD1, FZR1, G3BP1, GAK, GALNT7, GAPDH, GATAD2B, GATC, GBF1, GCFC2, GDE1, GDI2, GEMIN4, GEMIN5, GFM2, GFUS, GGA1, GGA3, GGCT, GID8, GIGYF2, GLG1, GMEB2, GMIP, GMPPA, GMPPB, GNAI3, GNL3, GNPAT, GNPNAT1, GOLGA1, GOLGA2, GOLGA5, GOLGA7, GOLIM4, GOLPH3L, GORAB, GPAT4, GPATCH8, GPBP1L1, GPD2, GPI, GPN1, GPN2, GPR107, GPR132, GRINA, GRN, GRWD1, GSK3B, GTF2A1, GTF2A2, GTF3C4, GTPBP4, GTSE1, H1-2, HAUS6, HBP1, HBS1L, HDAC3, HDGFL2, HDLBP, HEATR1, HEATR5B, HELLS, HERC4, HIF1A, HINFP, HINT3, HIVEP2, HMG20A, HMGCR, HMGCS1, HMGXB4, HMMR, HNRNPA2B1, HNRNPA3, HNRNPAB, HNRNPD, HNRNPF, HNRNPH3, HNRNPK, HNRNPUL1, HS1BP3, HSP90AA1, HSPA13, HSPA9, HSPD1, HSPH1, HTT, HUS1, IARS1, ICAM3, ICE2, IDI1, IFRD2, IK, IL21R, IL27RA, ILDR1, ILF3, ILK, INCENP, ING5, INIP, INO80, INPP5D, INPP5K, INPPL1, INTS13, INTS14, INTS3, IP6K1, IP6K2, IPO11, IPO4, IPO5, IPO8, IRAK4, IRF3, IRGQ, IST1, ITSN2, JADE2, JAGN1, JMJD1C, JMJD4, JRK, KANSL2, KAT6A, KATNA1, KATNB1, KBTBD2, KCTD13, KCTD18, KDM2B, KDM3A, KDM4C, KDM5A, KIAA0753, KIAA1191, KIF14, KIF15, KIF18A, KIF18B, KIF1C, KIF20B, KIF5B, KIFBP, KLC2, KLHL18, KLHL22, KLHL9, KMT2D, KPNA1, KPNA2, KRR1, KXD1, LANCL2, LARP1B, LARP7, LBR, LCP1, LENG8, LIG1, LIMK2, LIN7C, LMAN1, LMF2, LMNB1, LPXN, LRBA, LRCH3, LRCH4, LRP8, LRRC20, LRRC47, LRRC57, LRRC58, LRRFIP2, LSM10, LUC7L2, LYSMD3, LZTR1, M6PR, MADD, MAEA, MAFK, MAML1, MAP1S, MAP2K2, MAP3K5, MAP4, MAP4K1, MAP7D1, MAPK14, MARCHF7, MARK3, MARK4, MAST2, MAT2A, MAVS, MAX, MBD2, MBD3, MCCC2, MCFD2, MCM10, MCM2, MCM3, MCM7, MCMBP, MCTP2, MCUR1, MDH2, MDM2, MDM4, MDN1, MEF2D, MEPCE, METTL16, METTL22, MFAP3, MFF, MFN2, MGAT1, MIB1, MICAL1, MKI67, MKLN1, MLEC, MLLT1, MLX, MMADHC, MOB1A, MOB3A, MON1B, MON2, MPC2, MPHOSPH10, MRGBP, MROH1, MRPL22, MRPL30, MRPL34, MRPL37, MRPL38, MRPL4, MRPS2, MRPS26, MRPS30, MRPS34, MRPS35, MRTFA, MSANTD4, MTA1, MTA2, MTCH1, MTMR2, MTMR4, MTPAP, MTRF1, MTRFR, MUS81, MVK, MYCBP2, MYH9, MYL12A, MYO1C, N4BP2L2, NACA, NACC1, NAP1L4, NARS1, NAT10, NBAS, NBN, NCAPD2, NCAPD3, NCAPH, NCAPH2, NCBP2, NCBP2AS2, NCOA1, NCOA3, NCOA5, NDC80, NDE1, NDUFAF4, NDUFB7, NDUFC2, NDUFS1, NDUFS2, NDUFS7, NDUFV1, NDUFV2, NEK2, NEK9, NELFB, NEMP1, NEURL4, NFAT5, NFATC2IP, NFATC3, NFE2L1, NFKB2, NFRKB, NHLRC2, NIF3L1, NIP7, NISCH, NMT1, NOC2L, NOC3L, NOD2, NOL11, NOL6, NOLC1, NOP14, NOP16, NOP56, NOP58, NOP9, NPAT, NRDC, NRROS, NSD1, NSD3, NSL1, NSMCE1, NSRP1, NSUN6, NT5C2, NTAN1, NUBP2, NUBPL, NUDCD1, NUDCD3, NUDT21, NUDT5, NUFIP2, NUP107, NUP153, NUP155, NUP160, NUP188, NUP205, NUP93, NUP98, NUSAP1, NXF1, ODC1, ODR4, OGA, OSBPL11, OSBPL7, OXR1, OXSR1, PAFAH1B2, PAICS, PAK4, PAM, PANK3, PANX1, PARP1, PARP10, PARP16, PARP8, PAXIP1, PBK, PBRM1, PCGF5, PCM1, PDCD11, PDCD6, PDIA3, PDXP, PELP1, PES1, PEX10, PEX14, PEX19, PFN1, PGAP3, PGLS, PGM2, PHACTR4, PHF10, PHF2, PHF20, PHF20L1, PHIP, PHPT1, PHRF1, PI4KA, PI4KB, PIAS4, PICALM, PIGT, PIK3C2B, PIK3CD, PIKFYVE, PINX1, PIP4K2B, PITHD1, PITPNB, PKN1, PLAGL2, PLEKHA2, PLEKHM2, PLK1, PLK3, PLRG1, PMAIP1, PML, PMPCA, PMS2, PNN, PNO1, PNRC1, POC1A, POFUT2, POLDIP2, POLDIP3, POLL, POLQ, POLR1G, POLR2B, POLR2C, POLR3D, POLR3G, POP1, POU2F2, PPARD, PPAT, PPHLN1, PPIG, PPME1, PPP1R12C, PPP1R37, PPP1R3E, PPP2R5A, PPP4R3A, PPP6R1, PPP6R2, PPTC7, PPWD1, PRCC, PRDM4, PRKAR1A, PRKCSH, PROSER1, PROSER3, PRPF19, PRPF40A, PRR11, PRR12, PRR14L, PRR4, PRRC2C, PSMA3, PSMA7, PSMB1, PSMB10, PSMB3, PSMB4, PSMB6, PSMB7, PSMC5, PSMD14, PSMD3, PSMD4, PSMD9, PSME2, PSPC1, PTBP1, PTEN, PTMA, PTOV1, PTPRA, PUM1, PUM2, PYCR3, QSER1, R3HDM2, RAB11A, RAB11B, RAB11FIP1, RAB1B, RAB21, RAB2B, RAB4B, RAB6A, RABL6, RAC2, RAD21, RALGDS, RAN, RANBP6, RANGAP1, RAPGEF6, RARS1, RASAL3, RASSF7, RAVER1, RBAK, RBBP5, RBBP6, RBM12, RBM12B, RBM25, RBM28, RBM39, RC3H2, RCL1, RDH11, RECQL5, REXO1, RFX5, RGP1, RHBDD1, RHBDD3, RHOA, RHOF, RHOQ, RHOT2, RIC8A, RIDA, RIF1, RIGI, RIOK2, RIOK3, RIOX2, RITA1, RMND1, RNASEH1, RNF114, RNF115, RNF123, RNF126, RNF139, RNF169, RNF19B, RNF213, RNF24, RNF26, RNF31, RNMT, RPE, RPF1, RPL13A, RPL15, RPL4, RPN1, RPN2, RPP38, RPRD1B, RPRD2, RPS12, RPS17, RPS21, RPS28, RPS6KA1, RPS6KB1, RPS6KB2, RPSA, RPUSD4, RREB1, RRM1, RRM2, RRN3, RSF1, RSL1D1, RSRP1, RTEL1, RUBCN, RUVBL2, S100PBP, SAMD8, SAMHD1, SAMM50, SAR1B, SASS6, SBF1, SBNO1, SBNO2, SCAF1, SCAF4, SCAMP3, SCFD1, SCFD2, SCLT1, SCRIB, SCYL2, SDE2, SDF4, SEC16A, SEC23A, SEC23B, SEC23IP, SEC24C, SEC61A1, SELENOH, SELENOI, SELENOO, SEPHS1, SERBP1, SERGEF, SERINC1, SETD1A, SETD2, SETD5, SF1, SF3A1, SF3A3, SF3B1, SF3B2, SF3B3, SFI1, SFT2D2, SGMS1, SGO2, SGTA, SH2D3C, SIL1, SIPA1, SKA3, SLBP, SLC19A1, SLC1A5, SLC20A1, SLC25A12, SLC25A22, SLC25A36, SLC25A38, SLC25A44, SLC30A7, SLC33A1, SLC35A4, SLC35E1, SLC35H1, SLC37A4, SLC3A2, SLC41A3, SLC44A2, SLC4A5, SLC7A6OS, SLC9A8, SLK, SLMAP, SMARCAD1, SMG7, SMU1, SMYD3, SNAP47, SND1, SNF8, SNRNP200, SNRNP48, SNRNP70, SNRPA, SNRPA1, SNX8, SOCS4, SON, SOS1, SP1, SPCS1, SPEN, SPG11, SPHK2, SPICE1, SPOPL, SPPL2B, SPPL3, SPTY2D1, SQLE, SRP14, SRP54, SRP68, SRPRA, SRRM2, SRRT, SRSF2, SRSF5, SRSF6, SRSF9, SSH1, SSH2, SSNA1, SSR1, STARD3, STARD7, STAU2, STK35, STK4, STT3A, STX16, STX17, STX6, STXBP3, SUGP2, SUMO3, SUPT6H, SURF4, SUSD6, SYNJ2BP, SYVN1, TAB1, TAB2, TACC1, TACC3, TADA1, TAF10, TAF11, TAF13, TAF4, TAF5L, TAF7, TAOK1, TARS1, TASOR2, TATDN2, TBC1D10B, TBC1D10C, TBC1D13, TBC1D15, TBC1D20, TBC1D22A, TBC1D5, TBL1XR1, TBL3, TCERG1, TCF20, TCHP, TCIRG1, TCOF1, TDP2, TECPR1, TEPSIN, TET3, TEX264, TFAM, TFB2M, TFEB, TFG, TFIP11, THADA, THAP4, THRAP3, THUMPD1, THUMPD2, TIMM17A, TLE5, TM2D3, TM9SF3, TM9SF4, TMED4, TMED5, TMEM127, TMEM131L, TMEM143, TMEM167A, TMEM167B, TMEM168, TMEM185B, TMEM186, TMEM192, TMEM214, TMEM222, TMEM41B, TMEM63A, TMEM87B, TMEM9B, TMF1, TMPO, TMUB2, TNFSF9, TNIP1, TNK2, TNKS, TNKS2, TNPO1, TNPO3, TNRC6A, TOB2, TOLLIP, TOM1, TOMM20, TOMM22, TOMM40, TOMM70, TOP2A, TOPBP1, TOPORS, TOX4, TPCN1, TPD52L2, TPM3, TPP1, TPP2, TPX2, TRA2B, TRAF2, TRAF4, TRAF5, TRAIP, TRAK2, TRAM1, TRANK1, TRAPPC10, TRAPPC11, TRAPPC6B, TRAPPC8, TRAPPC9, TRIM28, TRIM41, TRIM44, TRIM65, TRIP12, TRMT1L, TRMT61B, TSC1, TSLIG2, TSPYL1, TSR1, TTC13, TTC14, TTC17, TTC32, TTC4, TTC5, TTF1, TUBA1B, TWNK, TXNRD1, U2AF2, UBA7, UBAC1, UBAP1, UBE2G2, UBE2I, UBE2J1, UBE4B, UBL3, UBN1, UBQLN1, UBR2, UBR3, UBXN2A, UBXN4, UFL1, UHMK1, UHRF1, ULK1, UNC45A, UNC50, UNK, UQCR11, UQCRC2, USF1, USP1, USP12, USP15, USP19, USP47, USP5, USPL1, UTP20, UTP6, UVRAG, VAMP2, VAMP3, VCF1, VCPKMT, VKORC1L1, VOPP1, VPS11, VPS26B, VPS36, VPS37A, VPS39, VTA1, VWA8, WAPL, WBP1L, WDCP, WDR11, WDR24, WDR26, WDR45B, WDR48, WDR5, WDR6, WDR62, WDR75, WDR82, WIPF1, WRN, XPO1, XPO7, XRN1, YAF2, YDJC, YIF1B, YIPF1, YME1L1, YPEL5, YRDC, YWHAB, ZBED4, ZBED5, ZBTB1, ZBTB14, ZBTB17, ZBTB2, ZBTB21, ZBTB35, ZBTB5, ZBTB7B, ZC3H11A, ZC3H13, ZC3H7B, ZC3HC1, ZCCHC17, ZCCHC2, ZDHHC6, ZFAND1, ZFP62, ZFP64, ZFYVE27, ZKSCAN1, ZKSCAN8, ZMYND8, ZNF106, ZNF138, ZNF146, ZNF202, ZNF207, ZNF22, ZNF224, ZNF24, ZNF292, ZNF3, ZNF316, ZNF326, ZNF335, ZNF346, ZNF397, ZNF445, ZNF45, ZNF512, ZNF518A, ZNF524, ZNF529, ZNF581, ZNF586, ZNF623, ZNF646, ZNF672, ZNF7, ZNF721, ZNF76, ZNF766, ZNF791, ZNF839, ZNF84, ZNF91, ZNFX1, ZUP1, ZWILCH, ZWINT
Column: 41467_2020_20087_MOESM11_ESM.xlsx-Supplementary_Data_8B-MohammadiVg_LCL
Caption: S-LDSC. We determined that the non-coding annotations retained the bulk of the overall signals (**8**)  Supplementary Dataset 8

Paper: PMC7721881 (part 71 of 81)
